Gene lists read by software from the paper's tables and supplementary files (Rummagene). Names were converted to human gene symbols, whatever the organism studied; row order is not kept.

Genes (5): WRN BLM RECQL4 RECQL5 RECQL
Column: fcell-09-640755.nxml--Unnamed_0
Caption: DSB repair pathways by physically and functionally interacting with key players in these pathways (**Table 1**)  RecQ helicase-interacting proteins in DSB repair pathwaysRECQL1BLMWRNRECQL4RECQL5

Paper: PMC7947261
